Gene lists read by software from the paper's tables and supplementary files (Rummagene). Names were converted to human gene symbols, whatever the organism studied; row order is not kept.

Genes (1551): ABAT ABCA1 ABCA13 ABCA5 ABCC5 ABCD3 ABCG1 ABCG2 ABHD1 ABHD17B ABHD5 ABI3BP ABL2 ABLIM1 ACSL1 ACSL4 ACSM3 ACTR3B ACVR1 ACVR2A ADD3 ADGRA3 ADGRE5 ADGRG3 ADGRG5 ADGRG6 ADI1 AFF3 AFG2A AGL AGO1 AGPAT5 AGTPBP1 AHCTF1 AHCY AHCYL1 AHI1 AHNAK AIDA AK4 AKAP1 AKAP11 AKAP7 ALDH1A1 ALDH5A1 ALKBH1 ALKBH2 ALKBH8 ALPK1 AMN1 ANGPT1 ANKFY1 ANKH ANKIB1 ANKMY1 ANKMY2 ANKRD13C ANKRD26 ANKRD28 ANKRD33B ANKRD36C ANKRD42 ANKRD44 ANKS1A ANO10 ANO6 ANXA1 ANXA2 AOAH AP1AR AP3B1 AP3M2 APAF1 APEX2 APOBEC3F APOL6 APOLD1 APPBP2 AR AREG ARFIP1 ARG2 ARHGAP10 ARHGAP12 ARHGAP18 ARHGAP21 ARHGAP26 ARHGEF11 ARHGEF12 ARHGEF3 ARHGEF40 ARHGEF6 ARID5B ARIH1 ARL15 ARL4A ARL4C ARL9 ARMC10 ARRDC4 ARSB ARSD ASAP2 ASB7 ASCC3 ASPM ASRGL1 ASTE1 ASXL1 ASXL2 ATAD2 ATF3 ATF5 ATF7IP ATF7IP2 ATG10 ATG14 ATG7 ATL1 ATL3 ATM ATOSA ATP1B1 ATP1B3 ATP2B1 ATP2C1 ATP6V1A ATP6V1E2 ATP7B ATP8A1 ATP8B4 AVP B3GLCT B3GNT2 B3GNT5 B4GALT4 BAALC BACE2 BANK1 BARD1 BASP1 BAZ1A BBS12 BBS2 BBS7 BCL11A BCL2A1 BCL2L1 BCL9 BDP1 BEND4 BHLHE40 BICC1 BIRC3 BIRC6 BLTP1 BMAL1 BMP2K BMPR1B BMS1 BNIP3 BOD1 BOD1L1 BOLA3 BORCS5 BRCA1 BRCA2 BRCC3 BTBD8 BTD BTG2 BTN3A2 C12orf43 C12orf75 C1QTNF4 C1orf54 C21orf58 C2CD3 C2orf68 C2orf76 C3orf80 C5orf22 C5orf63 C6orf120 C9orf85 CA13 CA2 CAB39 CABLES1 CACNA2D4 CALCRL CAMK1D CAMK2D CAPS2 CARD16 CARF CASD1 CASP8AP2 CBR4 CBX2 CBY1 CCDC112 CCDC121 CCDC126 CCDC138 CCDC14 CCDC146 CCDC149 CCDC152 CCDC167 CCDC171 CCDC175 CCDC191 CCDC25 CCDC34 CCDC6 CCDC80 CCDC82 CCDC91 CCNB1 CCNB2 CCNG2 CCNH CCNT1 CCT6B CD109 CD2AP CD33 CD48 CD69 CD83 CD9 CDC14B CDC42BPA CDC42SE2 CDCA7 CDH2 CDK17 CDK19 CDK6 CDK8 CDKL1 CDKL3 CDKN1A CDKN3 CEBPB CENPE CENPF CENPH CENPK CENPL CENPP CENPQ CENPU CEP104 CEP112 CEP126 CEP135 CEP152 CEP162 CEP19 CEP290 CEP295 CEP63 CEP78 CEP83 CEP89 CEP97 CFAP20 CFAP210 CFAP92 CGGBP1 CHAF1A CHD2 CHD6 CHEK1 CHIC1 CHM CHMP1B CHRM3 CHST11 CHSY1 CIAO1 CITED2 CKB CKS2 CLGN CLHC1 CLIC4 CLOCK CLU CMTM4 CNNM4 CNOT6L CNST CNTLN COBLL1 COG3 COG7 COL24A1 COMMD10 COPRS COX10 CPA3 CPAP CPEB3 CPPED1 CPVL CRACR2A CREB5 CREM CRHBP CRIM1 CRIP2 CRIPT CRISPLD1 CSNK1G1 CSNK1G3 CSPP1 CSRNP1 CSRNP2 CTDSPL2 CTNNB1 CTR9 CTSG CWC22 CWC27 CWF19L2 CXCL2 CXCL3 CXCL8 CXCR4 CXorf38 CYP4V2 CYRIA CYSLTR2 CYTH1 CYTIP DAAM1 DAB2 DACH1 DAPP1 DBI DBT DCAF10 DCAF17 DCAF5 DCLRE1C DDB2 DDHD1 DDIT3 DDIT4 DDX60 DEPTOR DERA DFFB DGKG DHCR24 DHDDS DHFR DHTKD1 DHX32 DHX35 DIAPH1 DICER1 DIP2B DISP1 DIXDC1 DLAT DLL1 DNAJB1 DNAJB9 DNAJC1 DNAJC12 DNAJC13 DNAJC21 DNAJC3 DNM3 DNMT1 DNTTIP1 DOCK10 DOCK11 DPEP3 DPH6 DPYSL3 DSN1 DSTYK DTL DTWD2 DUSP1 DUSP2 DUSP28 DUSP6 DYNC2H1 DYNC2I1 DYNC2LI1 DYNLL1 DYNLRB2 DZANK1 DZIP3 EBNA1BP2 EDEM3 EEA1 EEIG2 EFCAB7 EFHC2 EFNB2 EFR3A EGR1 EGR3 EHBP1 EHD4 EIF5B ELAPOR2 ELF2 ELMO1 EMB EMCN EML4 EMP1 ENAH ENO1 ENO2 ENOX2 ENPP2 ENPP4 EPB41L2 EPB41L3 EPCAM EPDR1 EPHX2 EPM2A EPS8L2 EPSTI1 ERCC6L2 EREG ERI2 ERICH1 ERLEC1 ERN1 ERP27 ESF1 ETAA1 ETV6 EVI5 EVL EXD2 EXOC6B EXPH5 EXT1 EZH2 EZR FAM107B FAM111A FAM133A FAM13B FAM161A FAM168A FAM169A FAM171B FAM184A FAM185A FAM199X FAM216A FAM217B FAM43A FAM8A1 FAN1 FANCB FBXL17 FBXO22 FBXO33 FBXO45 FBXW4 FCER1A FCER1G FCHSD2 FCMR FDX1 FEM1C FER FERMT1 FERRY3 FGF7 FGFR1 FGL2 FIG4 FILIP1L FKBP5 FLT1 FLT3 FMO4 FMO5 FN3K FNIP2 FOS FOSB FOSL1 FOSL2 FOXK2 FOXN2 FOXO1 FOXO3 FRA10AC1 FRMD4B FRY FSIP2 FTCDNL1 FTH1 FTO FTSJ3 FUT8 FZD3 GAB1 GAB2 GABPA GADD45A GADD45B GALM GALNT10 GALNT14 GALNT7 GATA2 GATA3 GBA2 GBE1 GBP3 GCH1 GCNT1 GCNT4 GCSAML GDAP1 GDF11 GEM GFOD1 GFOD2 GGH GIMAP1 GIMAP7 GINS2 GKAP1 GLCCI1 GLCE GLG1 GLIPR1 GLIPR1L2 GLRX5 GLUD1 GNAI1 GNAQ GNG11 GNG2 GNPAT GOLGA4 GOLGB1 GOLM1 GPATCH11 GPATCH8 GPD2 GPHRB GPR155 GPR161 GPR183 GPR63 GPRIN3 GRB10 GSAP GSDMB GSTCD GYPC HACD2 HACD3 HBA1 HBA2 HBB HBD HDAC9 HDGF HDX HEATR5B HEG1 HELLS HEMGN HERC5 HERPUD1 HES1 HESX1 HHAT HIP1 HLF HLTF HMGA2 HMGB2 HMGB3 HMGN5 HNMT HNRNPUL2 HOOK1 HOXA5 HOXB7 HPS5 HS3ST3B1 HSF5 HSP90AA1 HSP90B1 HSPA1A HSPA1B HSPA5 HSPE1 HSPH1 HTATSF1 HUWE1 HYCC1 HYKK HYOU1 ID1 ID2 ID3 IDE IDH1 IER2 IER3 IER5 IFI44L IFI6 IFIT2 IFIT3 IFRD1 IFT74 IFT88 IGF1R IGF2BP3 IGFBP7 IGLL1 IL1B IL27RA IL6R IMMP2L INO80D INSIG1 INSR INTS2 INTS6 INTU IPMK IPO9 IQGAP1 IQGAP2 IRAG1 IRAG2 IRAK1BP1 IRAK3 IRF1 IRF2 IRF9 IRS2 ISG15 ITGA2 ITGA4 ITGA9 ITGB1 ITGB8 ITPR2 ITPRIPL2 IWS1 JADE1 JAKMIP2 JAM2 JAM3 JARID2 JAZF1 JOSD1 JUN JUNB JUND KANSL1L KCTD3 KDM1A KDM5B KHDC1 KHDRBS2 KIAA0232 KIAA1549 KIDINS220 KIF11 KIF13A KIF1B KIF20B KIF21A KIF3A KIFAP3 KIT KLF10 KLF12 KLF2 KLF4 KLF5 KLF6 KLF7 KLF8 KLHDC10 KLHL20 KLHL23 KLHL5 KLRG1 KNOP1 KPNA3 KRABD5 KRCC1 L3MBTL4 LACTB LACTB2 LAMB2 LARP1B LARP4 LAT2 LATS2 LCA5 LCOR LCORL LDLR LEKR1 LETM2 LGALS1 LGALS3BP LIG1 LILRB3 LIMA1 LIMCH1 LIN9 LIX1L LMBR1 LMNA LMNB1 LNX2 LPIN2 LPP LRP12 LRP8 LRRC1 LRRC49 LRRC4C LRRC75A LRRCC1 LRRIQ3 LTB LUC7L3 LUZP1 LYRM4 LYZ MACC1 MACIR MACROD1 MAF MAFF MAGI3 MALT1 MAML2 MAN1A1 MAN1A2 MAP2K6 MAP3K2 MAP3K5 MAP3K8 MAP4K4 MAP7D3 MAP9 MAPDA MAPK1 MAPK14 MAPRE2 MASTL MBLAC2 MCCC2 MCL1 MCM3 MCM4 MCM7 MCPH1 MDFIC MECOM MED12L MEGF9 METTL15 METTL25 METTL6 MFHAS1 MGAT5 MGST1 MIB1 MICU3 MID1IP1 MIER3 MIF MINPP1 MIPOL1 MITF MLF1 MLXIP MMRN1 MMS22L MNAT1 MOB1B MOK MORC3 MPDZ MPO MPST MPV17L2 MRC1 MREG MRPL1 MRPS27 MSANTD4 MSH3 MT2A MTHFD1L MTIF2 MTIF3 MTM1 MTMR6 MTMR9 MTPAP MTURN MVB12B MX1 MX2 MXRA7 MYADM MYB MYC MYO1F MYO9A N4BP1 NAALADL2 NAMPT NAP1L5 NBEA NCEH1 NCF1 NCOA1 NCOA2 NCOA7 NDC1 NDC80 NDRG3 NEDD4 NEK1 NEK4 NEK5 NET1 NEU1 NEXN NFAT5 NFATC1 NFIA NFIB NFKBIA NFKBID NFKBIZ NFXL1 NFYA NFYC NHSL2 NIPAL2 NKAIN2 NLGN1 NLRC5 NLRP3 NOAZFP NOC3L NOG NOL10 NOP56 NOPCHAP1 NPC1 NQO1 NR1D2 NR3C2 NR4A1 NR4A2 NR4A3 NRIP1 NSRP1 NSUN6 NSUN7 NUBPL NUDCD1 NUDT6 NUFIP1 NUP35 NVL OAS2 OAS3 ORC2 ORMDL2 OSBPL1A OSCP1 OSM OXR1 OXSR1 P2RY8 PAAF1 PABPC1L PACRG PACSIN2 PAICS PALB2 PALLD PARD3 PARD6B PARG PARN PARP9 PATL2 PAXBP1 PCBD2 PCDH9 PCLO PCNA PCSK5 PDE4B PDE4D PDE7A PDE7B PDE8A PDGFD PDIK1L PDS5A PDS5B PDSS2 PDZD8 PDZK1IP1 PELI2 PERP PEX11A PEX11B PEX13 PEX14 PFKFB4 PFKP PGBD1 PGLYRP2 PGM2L1 PHACTR2 PHF21A PHKB PHLDB2 PHTF1 PIBF1 PIGV PIGX PIK3CA PIK3R1 PIK3R4 PIM1 PIM3 PIP5K1B PITPNA PITPNC1 PKIA PKP2 PKP4 PLA2G12A PLAC8 PLAG1 PLAUR PLCB4 PLCG2 PLCL2 PLEK PLEKHA5 PLIN2 PLK2 PLK3 PLS3 PLXDC2 PMAIP1 PMM2 PMS1 PNMT PNP PNPLA8 POLD3 POLE2 POU2F2 PPARA PPAT PPM1H PPM1L PPME1 PPP1CB PPP1R15A PPP1R16B PPP1R3B PPP1R9A PPP2R2B PPP2R3B PPP3CC PRCP PREPL PREX2 PRKAR2A PRKAR2B PRKCB PRKCE PRKCI PRKG1 PRKG2 PRMT9 PROM1 PROS1 PRPF38B PRPF40B PRSS2 PRSS21 PRTFDC1 PTCD2 PTCH2 PTGER2 PTGER4 PTGR2 PTGS1 PTGS2 PTK2 PTPN12 PTPRD PTPRE PTPRM PTPRN2 PTTG1 PUDP PUM3 PUS10 PUS7 PWWP2A PXDN PXYLP1 R3HDM1 RAB11FIP1 RAB11FIP5 RAB21 RAB22A RAB27B RAB28 RAB29 RAB38 RAB3GAP1 RAB40B RAB8B RAB9B RABGAP1 RABGAP1L RABL3 RAI14 RALGAPA2 RALGPS2 RAMP1 RANBP2 RAPGEF2 RASA2 RASA3 RASAL2 RASGEF1B RASSF2 RB1CC1 RBBP6 RBBP8 RBM43 RBMS1 RC3H1 RCAN3 RCBTB2 RDH5 REC8 RECQL REEP3 RFWD3 RFX2 RFX7 RGCC RGS1 RGS18 RGS2 RHBDD1 RHOB RHOBTB3 RHOH RILPL2 RIOK1 RLF RNASEL RNF125 RNF130 RNF150 RNF168 RNF19A RNF217 RNF38 RNLS ROCK2 RPGR RRAS2 RRBP1 RRM1 RSAD2 RUNX2 RYBP S100A10 S100Z SAC3D1 SACS SAMD13 SAMD8 SAMD9 SAMD9L SAMHD1 SANBR SASS6 SAT1 SATB1 SBNO1 SCD5 SCFD2 SCLT1 SCML2 SCN9A SCRN1 SCYL3 SDK2 SDR42E2 SEC23B SELP SEMA3C SENP1 SERPINI1 SERTAD2 SESN1 SESN3 SESTD1 SETD7 SETX SGK1 SGMS1 SGPP1 SGSM1 SH3BGRL2 SH3BP5 SH3RF1 SHOC2 SHTN1 SIAH2 SIDT1 SIK3 SIPA1L1 SIRAL2 SIRT1 SIRT5 SIRT7 SKIC3 SKIL SLA SLAIN2 SLC12A6 SLC16A14 SLC16A9 SLC18A2 SLC1A4 SLC22A15 SLC25A12 SLC25A13 SLC25A14 SLC25A30 SLC25A37 SLC26A2 SLC27A2 SLC2A3 SLC30A7 SLC35D1 SLC35E1 SLC35G1 SLC35G2 SLC38A9 SLC39A9 SLC40A1 SLC41A2 SLC44A1 SLC44A2 SLC6A6 SLC7A5 SLC7A8 SLC8A3 SLC9A7 SLC9A9 SLFN13 SLX4IP SMAD1 SMAD2 SMAD3 SMAP1 SMAP2 SMARCA1 SMARCAD1 SMC2 SMC4 SMC6 SMIM14 SMIM24 SNRK SNTB1 SNX13 SNX25 SNX27 SNX30 SNX4 SOAT1 SOCS1 SOCS2 SOCS3 SOD2 SORT1 SOS1 SOS2 SOX4 SPAG1 SPAST SPATS2 SPDL1 SPECC1 SPEF2 SPEN SPRED2 SPRY1 SQLE SREBF1 SRGAP1 SRGAP2B SRGN SRPK2 SSPN SSX2IP ST6GAL1 ST6GAL2 ST8SIA4 STAC STAM STAM2 STAP1 STAT1 STAT4 STK33 STK35 STMN1 STON2 STOX1 STOX2 STRN STT3B STX11 STXBP4 STYXL1 SUCLG2 SULF2 SYAP1 SYCE1L SYNE2 SYT1 SYTL4 TAB2 TACO1 TAF3 TAF4B TAGAP TANC1 TAOK1 TASL TBC1D4 TBC1D5 TBC1D8B TC2N TCAF1 TCEAL2 TCEANC2 TCF7L2 TCOF1 TCTN3 TDRD3 TEC TECPR2 TELO2 TEP1 TET1 TEX9 TFAM TFCP2 TFRC TGFBR2 TGIF1 THAP2 THAP8 THOC2 THRA THSD7A TIAM1 TIMP1 TIMP3 TIPARP TLE4 TM7SF3 TM9SF3 TMED8 TMEM107 TMEM131 TMEM135 TMEM150C TMEM154 TMEM156 TMEM185B TMEM200A TMEM248 TMEM254 TMEM260 TMEM67 TMEM71 TMEM97 TMF1 TMOD2 TMOD3 TMTC2 TMTC4 TMX3 TMX4 TNFAIP3 TNFAIP8 TNFRSF10B TNFRSF10D TNFRSF1B TNFRSF21 TNFSF10 TNFSF13B TNFSF4 TNFSF8 TNKS TNNC2 TNNT1 TNNT3 TNS3 TOB1 TOM1L1 TOPBP1 TOPORS TOX TP53INP1 TPBG TPK1 TPST1 TPX2 TRAF3 TRAF5 TRAK2 TRERF1 TRIM24 TRIM4 TRIM56 TRIM58 TRIM65 TRIP11 TRMT10A TRMT11 TRMT6 TRPC1 TSC22D1 TSC22D3 TSHZ1 TSLIG3B TSPAN2 TSPAN5 TSPYL2 TTBK2 TTC39B TTC39C TTF1 TTL TUBA1A TUBA1B TUBB TUBB4B TUBD1 TULP3 TXLNB TXLNG TXNIP TXNL4B TYMS TYROBP TYW1 TYW1B TYW3 UACA UBE2E2 UBE2G1 UBE2H UBE2Q2 UBL3 UBR3 UBXN2B UBXN8 UCHL1 UFM1 UFSP2 UGCG ULK4 UPF2 UPRT URGCP USF3 USP25 USP3 USP31 USP46 USP49 USP51 USP53 UVRAG VAV3 VCL VCPIP1 VKORC1L1 VPS13A VPS45 VRK2 VTA1 WARS2 WASF3 WASL WBP4 WDHD1 WDR25 WDR3 WDR44 WDR49 WEE1 WWC2 WWP1 XAF1 XIRP2 XRCC4 YES1 YLPM1 YPEL5 YTHDC2 ZBED11 ZBED4 ZBED8L ZBTB16 ZBTB20 ZC2HC1A ZC3H12A ZC3H4 ZC3H6 ZC3HAV1 ZCCHC14 ZCCHC8 ZCWPW1 ZDBF2 ZDHHC14 ZDHHC15 ZDHHC17 ZEB1 ZEB2 ZFP30 ZFP36 ZFP36L1 ZFP36L2 ZFR ZFY ZFYVE9 ZGRF1 ZHX1 ZHX2 ZKSCAN1 ZKSCAN3 ZKSCAN4 ZMAT1 ZMYND8 ZNF10 ZNF107 ZNF143 ZNF160 ZNF165 ZNF197 ZNF208 ZNF236 ZNF267 ZNF277 ZNF280B ZNF331 ZNF33A ZNF354C ZNF37A ZNF385D ZNF407 ZNF420 ZNF425 ZNF439 ZNF441 ZNF462 ZNF471 ZNF503 ZNF506 ZNF518B ZNF519 ZNF521 ZNF524 ZNF546 ZNF557 ZNF562 ZNF567 ZNF569 ZNF570 ZNF574 ZNF577 ZNF610 ZNF618 ZNF629 ZNF630 ZNF652 ZNF654 ZNF660 ZNF678 ZNF681 ZNF684 ZNF704 ZNF711 ZNF718 ZNF738 ZNF75D ZNF782 ZNF787 ZNF804A ZNF827 ZNF829 ZNF836 ZNF891 ZNF90 ZNRF2 ZNRF3 ZSCAN30 ZSWIM6 ZWILCH ZYG11B
Column: 13059_2026_3936_MOESM1_ESM.xlsx-Table_S3-Symbol

Paper: PMC12892447
